Source: Rummagene, which extracts columns of genes from supplementary tables. Genes are given as human symbols even where the study used another organism, and not in the table's order.

Genes (40): ZNF445, COQ5, MGA, NRP2, EIF2B1, TMEM87B, ATP8B1, HMG20B, OSMR, ZNF638, IQGAP1, CDCP1, ENDOD1, IL13RA1, BST1, SNRNP35, FAM216A, UBXN6, DIABLO, BBX, YJU2, SRSF9, USP30, TLE5, APBA3, RC3H1, MYDGF, CDK5RAP2, TNFRSF21, NDUFS7, MRPL54, MAP2K2, C12orf43, PSMD9, OAZ1, CEP290, GCC2, TRIAP1, SBNO1, RSRC2
Column: fgene-12-666630.nxml--Gene_symbol
Caption: top 10 positively and negatively correlated genes of SIRT4 and SIRT6 are summarized in **Table 1**  Top 10 SIRT4-positive correlated genesEIF2B1DIABLOTRIAP1COQ5USP30SFRS9C12orf43C12orf24PSMD9SNRNP35Top 10 SIRT4−negative correlated genesENDOD1IQGAP1ATP8B1IL13RA1BST1TNFRSF21NRP2TMEM87BCDCP1OSMRTop 10 SIRT6-positive correlated genesAPBA3MAP2K2CCDC94HMG20BC19orf10UBXN6OAZ1AESNDUFS7MRPL54Top 10 Sirt6−negative correlated genesZNF638GCC2CDK5RAP2RC3H1RSRC2MGACEP290SBNO1ZNF445BBX

Paper: PMC8320514
